Gene lists read by software from the paper's tables and supplementary files (Rummagene). Names were converted to human gene symbols, whatever the organism studied; row order is not kept.

Genes (27): ARL15, CDKAL1, CHCHD6, DGKB, FTO, GCKR, HHEX, HNF1B, HNF4A, HSD11B1, IRS1, JAZF1, KLF14, MTNR1B, NOTCH2, OGG1, PPARG, PPARGC1A, PRC1, SLC30A8, TCF7L2, THADA, TSPAN8, VPS26A, WFS1, ZBED3, ZFAND6
Column: main.nxml--Unnamed_2
Caption: T2D were replicated [[2], [3], [4], [5], [6], [7], [8]], and association with T2D (**Table 3**)  Summary Gene information of 39 SNP associated with T2D or metabolic traitsGeneWFS1OGG1CDKN2A/2BCDKAL1HHEXSLC30A8ZFAND6TCF7L2CHCHD6FT0JAZF1FTOHNF4APPARGVPS26AH1F1ADGKBIRS1PPARGC1AARL15ZBED3ADAMTS9-AS2MTNR1BNOTCH2LOC387761HNF1BTHADAGCKRTSPAN8PRC1HSD11B1KLF14

Paper: PMC6909262
